Paper: PMC3162596
Gene lists read by software from the paper's tables and supplementary files (Rummagene). Names were converted to human gene symbols, whatever the organism studied; row order is not kept.

Column: pone.0024019.s007.docx-0-Symbol
Caption: sum score reaches its maximum deviation from zero [35], were examined and presented in **Table S7**  GSEA leading edge genes between zebrafish swimbladder and human lung. (DOCX)  Click here for additional data file
Genes (63): PTTG1IP ANXA1 RIPK2 NOAZFP AQP3 CSTF1 PSAP TFPI BMP5 KDM8 KPTN MX1 TAGLN2 UTP3 ARHGAP29 SPRED2 FBP1 FOXF2 SH3BGRL SPARC MED6 FN1 WSB1 LUM TGIF1 ZYX AMOTL2 TNFAIP1 PRDX1 MMP2 PLS3 RASL12 RECQL ZFAND5 SDCBP VPS4B RSAD2 RNPEP SRSF7 DUSP1 EIF2D OS9 TRMO NUCLEOLIN TGFBI HPSE COL1A2 PFDN1 TNFAIP6 RND3 GPX1 CMTM6 TMEM51 SLC38A6 MARCHF7 CAPNS1 MYOC PTPN13 CAV1 AGPAT4 CCN1 FOXF1 AATF
